Paper: PMC13808930
Source: Rummagene, which extracts columns of genes from supplementary tables. Genes are given as human symbols even where the study used another organism, and not in the table's order.

Column: Table1.xlsx-01_铁死亡相关基因-Supplementary_Table_1_Ferroptosis-related_genes
Genes (240): NCF2, CDKN1A, HIF1A, MT1G, FH, BAP1, NOX4, MAPK9, NQO1, SLC40A1, CXCL2, STEAP3, MAPK8, OTUB1, IREB2, ATG7, ATF3, GDF15, GPT2, PLIN2, TP53, NCOA4, ZFP69B, MUC1, HILPDA, PGD, TUBE1, SRC, PRKAA1, AURKA, MAPK14, NF2, ATG16L1, AKR1C3, RIPK1, CDO1, CBS, HMOX1, LONP1, ABCC1, ACSF2, MTOR, SP1, NOX1, TFRC, PEBP1, SRXN1, MAPK1, PROM2, MTDH, SCD, FLT3, RRM2, ATG3, IL6, KEAP1, BACH1, PANX1, CHAC1, ALOX12, HERPUD1, HSPB1, PSAT1, EIF2AK4, SLC7A5, DPP4, TRIB3, TNFAIP3, DRD5, SLC3A2, BRD4, ATM, GPX4, ATP5MC3, MIOX, SELENOS, ATF4, NFS1, SLC2A3, EGFR, NNMT, YWHAE, EIF2S1, TGFBR1, HRAS, SQSTM1, ZNF419, SOCS1, JUN, ZFP36, ALOX15, HAMP, ATG4D, AIFM2, DRD4, YY1AP1, MT3, MAPK3, ANGPTL7, MAP3K5, ALB, ATG5, ALOX15B, NGB, CDKN2A, HBA1, RPL8, RB1, VEGFA, NRAS, FADS2, CYBB, SLC2A1, ENPP2, DUOX2, ACSL3, CISD2, SLC2A6, EMC2, SCP2, HSF1, ZEB1, GABPB1, SIRT1, SLC7A11, FANCD2, CAV1, TSC22D3, SLC2A12, BECN1, ATP6V1G2, SETD1B, PML, HIC1, ACVR1B, FTH1, CD44, EGLN2, ARRDC3, STMN1, ULK2, LPIN1, GOT1, PRDX1, HNF4A, EPAS1, HAVCR1, BID, TFR2, SNX4, WIPI2, CA9, HSPA5, AGPAT3, BMAL1, SAT1, GCH1, PCK2, ISCU, CAPG, ACO1, SLC2A14, PTGS2, LPCAT3, CHMP6, AKR1C2, DUSP1, TLR4, KLHL24, IDH1, GCLC, DNAJB6, G6PD, STAT3, CHMP5, RGS4, XBP1, MYB, HSD17B11, ALOXE3, SLC38A1, DDIT4, ALOX5, NOS2, TP63, ULK1, DUOX1, PRKAA2, IL33, TF, ALOX12B, MAP1LC3A, TMBIM4, IFNG, ASNS, ELAVL1, SLC2A8, GABARAPL2, TXNIP, NOX5, FTMT, FBXW7, PIK3CA, LURAP1L, SESN2, JDP2, SLC1A4, MAFG, GLS2, CARS1, TFAP2C, RELA, PLIN4, PHKG2, NOX3, VLDLR, CS, CEBPG, KRAS, GPX2, UBC, VDAC2, DDIT3, HELLS, ATG13, ACSL4, NFE2L2, FTL, AKR1C1, ANO6, OXSR1, WIPI1, LAMP2, HMGB1, TXNRD1, SLC1A5, GABARAPL1, PRDX6, BNIP3, CISD1

Column: Table2.xlsx-Sheet1-Unnamed_7
Genes (249): CES1, CHRM5, GSK3B, RUNX2, NFATC1, CDK4, IL6, PLAT, MMP1, ADRA2C, ABCC2, HSD3B2, CALCR, ATP5F1B, NOS3, MET, COXFA4, HAS2, CRP, VCAM1, CHEK2, SPAG9, FOSL1, F8, CHUK, TOP2A, PCNA, ERBB2, CHRNA2, CUTA, SLC6A4, ECE1, KDR, XIAP, CASP3, PTGS1, APP, FOS, E2F1, FOSL2, CXCL2, HTR3A, ELK1, NOS2, STAT1, PPARA, MAPK3, BAX, MAPK13, PTGER3, CASP7, CHRM4, LDLRAD4, SERPINE1, PLA2G4B, SLPI, MDM2, AKR1B10, ITGB3, CXCL11, DIO1, ADRB1, MMP13, SLC6A2, MMP3, HSPA5, PPARG, CCND1, ADCY2, CXCL10, CYP1B1, EEF2K, NCF1, SREBF1, NR3C2, PLB1, NCOA2, BCL2L11, ICAM1, AHRR, PYGM, CDKN1A, EGLN1, CD40LG, PRSS1, ABCC1, AKR1C3, CLDN4, CDK2, BCL2, NPM1, CASP8, CYP1A2, AHSA1, TUBB1, NOX5, RXRA, NR1I3, ACACA, SCN5A, F2RL2, CTSD, TGFB1I1, TYR, MTTP, HK2, GJA1, IKBKB, CHEK1, ALOX5, NKX3-1, ADH1B, GABRG3, EBAG9, MBLAC1, SOAT2, CYP1A1, CCS, TNFRSF10A, CXCL8, HMGCR, MMP2, APOD, APOB, GABRA1, IGFBP3, POR, RAF1, CYP3A4, RASSF10, GSTM2, ADRA1D, EIF6, MPO, RELA, CTRB1, ABAT, CHRM1, HSP90AA1, SULT1A3, GABRE, CHRM3, DCAF5, ADRA1B, TDRD7, TP53, DUOX2, PSMD3, HMOX1, PPP3CA, CDK1, CAT, NPEPPS, KCNH2, MAPK10, HIF1A, GRIA2, NUF2, CHRM2, HRH1, IL10, ACP3, ADRA2A, LYZL6, ABCG2, IRS4, RASA1, MCL1, ADH1C, NCOA1, GSTM1, CCL24, ADRB2, THBD, AKT1, SLC2A4, EGF, MYC, MMP8, MMP9, IL2RA, NDC80, AZIN1, RXRB, EGFR, TOP3B, GSTP1, CCNA2, RIPK2, PPARD, PLPP3, IL4, FABP5, NR1I2, GSR, NR3C1, SELE, OPRD1, ESR2, CAV1, IGF2, PCOLCE, UGT1A1, NFE2L2, HSPB1, ERBB3, TOP1, XDH, PTGS2, BAD, DPP4, GOT1, PGRMC1, PKIA, SOAT1, CASP9, SLC6A3, EDNRA, MTOR, MAP2, MAPK14, PLAU, TFPI, FASN, ADIPOQ, E2F2, AKR1C1, PON1, OLR1, LTA4H, ADRA2B, RUNX1T1, NFKBIA, CA2, BIRC5, HSD3B1, PTGES, IRF1, HSF1, IL1A, CYP19A1, STAT3, SPP1, DRD1, PRKCA, CCNB1, OPRM1, MT-ND6, PRKCB

Column: Table4.xlsx-04_Candidategene2-Supplementary_Table_4_Candidate_genes
Genes (19): RELA, HIF1A, HMOX1, STAT3, ALOX5, AKR1C3, MAPK3, TP53, CXCL2, IL6, PTGS2, DPP4, HSPB1, GOT1, CDKN1A, HSPA5, ABCC1, CAV1, MAPK14
